Paper: PMC8474652
Gene lists read by software from the paper's tables and supplementary files (Rummagene). Names were converted to human gene symbols, whatever the organism studied; row order is not kept.

Column: main.nxml--Cytokines
Caption: Table 4, Table 5. Overall qualitative assessment of cytokines is summarized in Table 6, **Table 7**  Qualitative summary of cytokine results from chronic-phase groupF ​+ ​MGM-CSFIL-5MCP-1VEGF-AIL-13IL-10IL-6TNF-α
Genes (5): CCL2 IL10 IL13 IL5 IL6

Column: mmc1.docx-0-Cytokines; mmc1.docx-1-Cytokines; mmc1.docx-2-Cytokines
Caption: Multimedia component 1
Genes (6): CCL2 IL10 IL13 IL4 IL5 IL6

Column: mmc1.docx-3-Cytokines; mmc1.docx-4-Cytokines; mmc1.docx-5-Cytokines
Caption: Multimedia component 1
Genes (9): CCL2 IL10 IL13 IL17A IL2 IL4 IL5 IL6 IL9
